Paper: PMC12709814
Gene lists read by software from the paper's tables and supplementary files (Rummagene). Names were converted to human gene symbols, whatever the organism studied; row order is not kept.

Column: 12967_2025_7365_MOESM2_ESM.xlsx-Mechanosensation_Signaling-Rho_protein_signal_transduction
Genes (143): GPR20, NRP1, RHOJ, RACGAP1, CUL3, ARHGDIB, CELSR1, APOE, F2RL2, BCR, TAGAP, EPS8L2, SHTN1, ARHGDIG, ARRB1, ARHGEF28, F2RL1, RHOD, LRRK2, RHOV, GPR18, PRAG1, HACD3, ARHGEF3, SYNPO2L, STARD8, CDC42EP5, EPS8L1, NET1, CDC42EP3, CHUK, ABL1, ITGA3, ITGB1, DLC1, LIMK1, LPAR4, GPR17, COL1A2, ROCK2, CSNK1A1, TNFAIP1, RIT2, KANK2, PLEKHG7, LPAR1, SYNJ2BP, P2RY8, FLOT1, AKAP13, RHOU, F2R, ARHGEF2, GNA12, PLEKHG5, ARHGAP20, CDC42EP1, RHOG, F2RL3, ROBO1, ABCA1, RIPOR2, ARHGAP42, ARHGEF12, HEG1, RTKN, CDC42EP2, STMN1, MYOC, ARHGEF1, SCAI, ARHGEF18, RHOBTB1, CDC42SE2, KCTD10, RHOBTB2, APOC3, MCF2L, LPAR6, STARD13, F11R, TEK, WAS, GPR174, ARHGDIA, RAF1, ABRA, ARHGAP5, GPR55, RALBP1, CDC42EP4, CFL1, APOA1, CDH13, RHOA, CDC42SE1, ARHGAP35, ARHGAP1, RHOB, NGFR, EPS8, CTNNAL1, LPAR2, BCL6, MYO9B, ARHGAP6, RIPOR1, RAC1, ROPN1B, ROCK1, PTH, OPHN1, NTN1, ERBB2, TAX1BP3, GPR65, ADGRG1, ABL2, EPS8L3, FLCN, RASIP1, KANK1, P2RY10, GPR35, AGTR1, ARHGAP4, ARHGAP29, GPR4, GNA13, COL3A1, CDC42, KCTD13, ADRA2A, RTN4R, CCDC125, C15orf62, PHACTR4, ARHGEF11, ARHGEF7, MET, PDPN, SEMA4D, PLXNB1

Column: 12967_2025_7365_MOESM2_ESM.xlsx-Mechanosensation_Signaling-Response_to_mechanical_stimulus
Genes (216): SOX9, TNFRSF10A, TMC1, KCNQ1, CHEK1, CASP5, F11R, PTK2, ATR, FYN, TTN, ATP8A2, MAPK8, KCNJ2, CSRP3, IGFBP2, KCNA5, P2RY1, STRC, PTGER4, PHF24, PKD2L2, SCEL, MTPN, ITGB3, SUN1, BDKRB1, TNFSF14, SLC9A1, BAD, TNF, TNFRSF11A, KCNQ3, IL1B, USP53, ACTA1, FOSB, KCNA1, NRXN2, CAPN2, KCNC1, BAG3, ABHD12, XPA, BMP6, ATOH7, ITGAM, MMP14, RPS6KB1, CXCR4, CNN2, CASP1, PKD1L1, STRBP, TIFAB, TMEM150C, DMD, PTN, PDE2A, TMC2, MKKS, TRPA1, TLR7, NEUROG1, SERPINE2, TUBA1A, SLC8A1, IGF1R, WHRN, PSPH, COL6A1, ANO3, CLCN6, DDR2, LRP11, SLITRK6, AQP1, BAK1, ANGPT2, SLC2A1, PDZD7, HPN, CHRNA10, TNFRSF8, GCLC, CASP2, TLR5, MAPK14, PKD2, ATP1A2, SOST, RAF1, SLC1A3, FGF2, KRT5, TLR4, IL33, GPI, MEIS2, GATA4, CAV3, CXCL12, STAT1, KCNK2, BGLAP, ANKRD1, SCN9A, TLR3, POSTN, MAG, MPO, ETV1, CXCL10, COL11A1, MAPK3, NFKB1, RYR2, IRF1, BNIP3, ITGA2, MYD88, HTR2A, GSN, ATAT1, PKD1, ENG, LHFPL5, TXNIP, IHH, LARGE1, PLEC, ASIC3, MAP3K14, LTBR, BTG2, CHI3L1, MAP3K2, SLC38A2, PKDREJ, PTCH1, CDH2, STRA6, FOSL1, TACR1, MMP2, PIEZO1, P2RX7, KCNK4, BACE1, TNFRSF10B, UCN, GADD45A, TMEM87A, JUP, CNTNAP2, FOS, SRC, SCX, SHANK3, PTK2B, SCN1A, RELA, MAP3K1, SCN11A, XPC, HTT, TRPV4, TMEM120A, KIT, PTGS2, CASP8AP2, P2RX3, MAP2K4, DAG1, NTRK1, CTNNB1, IL13, EDN1, FADD, NPPA, PKD1L2, GDF5, THBS1, DCANP1, KIAA0319, NFKBIA, CHRNA9, WNT11, PJVK, COL1A1, CRADD, RETN, DRD2, ADGRV1, PIEZO2, TNC, NRXN1, EGFR, TLR8, ANKRD23, BCL10, MAP1B, FAS, CD40, PKD1L3, PPL, HABP4, MDK, TCAP, ASIC2, TNFRSF1A, PIK3CA, CASP8, CITED2, SLC26A5, PKD2L1

Column: 12967_2025_7365_MOESM2_ESM.xlsx-Mechanosensation_Signaling-Integrin_activation
Genes (26): FERMT3, KIF14, SRC, PLEK, TLN1, FERMT2, RAP1B, FN1, RASIP1, COL16A1, CDH17, P2RY12, ITGB1BP1, PTGER4, CXCL12, CX3CL1, FARP2, KRIT1, SELP, FBLIM1, JAM3, FERMT1, MZB1, CXCL13, SKAP1, PIEZO1

Column: 12967_2025_7365_MOESM2_ESM.xlsx-Mechanosensation_Signaling-Hippo_signaling
Genes (44): DLG5, LATS1, MAPK14, SHANK2, YAP1, MAP2K3, NF2, STK3, TEAD2, AMOTL2, IQCJ-SCHIP1, LIMD1, SAV1, TEAD3, FRMD1, MARK3, SRC, NUAK2, WWC2, FRMD6, WWTR1, WWC3, SCHIP1, SOX11, ARRDC3, TEAD1, MOB1A, WTIP, TIAL1, TEAD4, CORO7, MOB1B, DCHS1, WWC1, AMOT, AMOTL1, CIT, FAT4, VGLL4, LATS2, NEK8, AJUBA, STK4, MOB3B

Column: 12967_2025_7365_MOESM2_ESM.xlsx-Mechanosensation_Signaling-Cellular_response_to_mechanical_stimulus
Genes (73): MYD88, SCX, MAP3K14, TLR5, BAG3, CASP1, MAP2K4, CASP5, TNFSF14, BCL10, BMP6, IL13, TLR4, WNT11, IGF1R, ENG, TMEM87A, TNFRSF10B, IL33, COL1A1, TLR3, CASP8, PTGER4, EGFR, FADD, SLC9A1, BAK1, DAG1, TNFRSF8, PDE2A, BAD, IL1B, PIEZO1, MAP3K2, CNN2, KCNK4, CD40, CASP8AP2, SOX9, IRF1, TMEM150C, TLR8, AQP1, CRADD, LTBR, TLR7, TNFRSF10A, KCNJ2, F11R, CASP2, NFKB1, ANKRD1, SLC2A1, PTGS2, FAS, CHEK1, MAPK3, ITGA2, MTPN, ATP1A2, PIEZO2, MAPK8, MAP3K1, ITGB3, SLC38A2, HABP4, BNIP3, TNFRSF1A, PLEC, FGF2, MAG, GCLC, GADD45A

Column: 12967_2025_7365_MOESM2_ESM.xlsx-Mechanical_Microenvironment-Extracellular_matrix_disassembly
Genes (61): LAMC1, MMP20, DPP4, CTSG, CARMIL2, TGFB1, ADAMTS4, PRSS2, FURIN, TMPRSS6, ADAMTS15, FGFR4, MMP1, PDPN, CLASP2, LRP1, MMP11, TPSAB1, KLK4, MMP13, MMP9, PRSS1, MMP12, LCP1, PLG, MMP3, CLASP1, WASHC1, MMP8, SH3PXD2B, ELANE, ADAM8, KIF9, MELTF, PBXIP1, DDR2, DDR1, ADAMTS5, MMP14, KLK5, ADAM10, CTSS, MMP2, MMP15, MMP7, WDR72, CST3, EXOC8, IL6, NOXO1, CTSV, HPN, FAP, FSCN1, CMA1, ADAM15, FLOT1, MMP19, KLK7, CTSK, MMP10

Column: 12967_2025_7365_MOESM2_ESM.xlsx-Mechanical_Microenvironment-Extracellular_matrix_organization
Genes (322): PBXIP1, POMT1, GFAP, HAS2, COL6A1, CAV2, VIPAS39, ABL1, KLK4, ATXN1L, GFOD2, NTN4, HAPLN2, LUM, VIT, ELF3, COL19A1, SOX9, COL7A1, CLASP1, COLQ, TMEM38B, KLK7, COL9A3, MARCOL, TGFBR3, CRISPLD2, MMP23B, COL4A5, MMP16, SMOC2, NF1, ST7, LOX, CLASP2, TMPRSS6, COL4A3, ADAMTS15, COL8A1, MYF5, PAPLN, COL8A2, TGFB2, ELANE, ADAMTS19, CTSV, ENG, CREB3L1, TNFRSF1B, OPTC, MMP11, MANSC4, MMP10, ADAMTSL2, TCF15, CPB2, TIE1, MELTF, ADAMTS3, GPM6B, COL18A1, ERO1A, DAG1, FGFR4, MMP26, ADAMTS8, LOXL3, MMP14, COL5A1, COL5A2, COLGALT1, ADAMTS12, EGFLAM, B4GALT1, SERAC1, COL13A1, KAZALD1, SERPINH1, MMP17, BMP2, FSCN1, FKBP10, SERPINF2, AGT, MMP27, RXFP1, ADTRP, EFEMP2, PDGFRA, ADAMTSL3, NR2E1, CYP1B1, SPINT1, CAV1, NFKB2, CCN1, MATN4, WNT3A, HAS1, ANGPTL7, SPOCK2, MMP24, SFRP2, DMP1, MATN1, COL3A1, SMPD3, SLC39A8, ADAM10, TNFRSF1A, LOXL2, COL9A1, NID1, PPARG, TPSAB1, ITGB3, EXT1, ADAMTSL4, APLP1, MATN2, PRDM5, IBSP, SPINK5, LAMA2, WDR72, FOXF2, FOXF1, LCP1, TLL1, CRTAP, CARMIL2, MYO1E, KLK5, COL4A1, ANXA2, OLFML2A, COL10A1, NPNT, P3H4, APP, ECM2, CHADL, ADAMTS5, DPP4, PXDN, MPV17, NPHP3, DDR1, ITGB1, ABI3BP, MYH11, ZNF469, TNR, COL16A1, COL4A6, APBB2, VTN, ERCC2, OLFML2B, POSTN, ADAM15, COL27A1, SPINT2, MPZL3, NPHS1, MMP12, LAMB2, IMPG2, PLG, DNAJB6, TNXB, AEBP1, ADAMTS18, MIA, ADAMTS17, TLL2, WASHC1, RB1, PLOD3, PHLDB2, FLRT2, PRSS1, PTX3, THSD4, NOTCH1, CTSG, WT1, TNF, ADAMTSL5, LAMB1, ATP7A, BCL3, COL11A2, EMILIN1, COL4A4, COL12A1, GREM1, ADAMTS1, COL1A1, LOXL1, PRICKLE1, HSD17B12, FURIN, CST3, COL22A1, GAS2, FMOD, CSGALNACT1, COL2A1, TNFRSF11B, MMP2, SMAD4, CFLAR, ADAM8, NID2, RAMP2, RIC8A, SULF1, MMP3, COMP, ADAMTS2, PRSS2, MAD2L2, ADAMTS14, COLGALT2, ADAMTS4, CMA1, FLOT1, ADAMTS20, MMP28, IL6, IHH, COL11A1, MFAP4, SULF2, MMP19, POMT2, LARGE1, FKRP, RGCC, P4HA1, HPN, FBLN5, COL24A1, FERMT1, SERPINB5, CCDC80, VWA1, PDPN, COL5A3, FAP, MMP9, TGFB1, ADAMTSL1, COL4A2, HAS3, PRDX4, MMP25, RIC1, SLC2A10, COL15A1, RUNX1, ADAMTS13, SH3PXD2B, MMP21, MMP7, ADAMTS7, DDR2, ITGA8, ADAMTS9, MMP1, SCX, VPS33B, HPSE2, FOXC1, ADAMTS10, LRP1, TGFBI, COL14A1, NOX1, LAMC1, ADAMTS16, ADAMTS6, COL1A2, MMP15, C6orf15, FBLN1, COL17A1, POMGNT1, OTOL1, IMPG1, LOXL4, CTSK, NOXO1, SMOC1, MMP20, IER3IP1, DPT, ANTXR1, FOXC2, COL23A1, KIF9, COL28A1, MMP13, QSOX1, CTSS, AXIN2, PHLDB1, GAS6, HMCN1, BMP1, EXOC8, MMP8, LAMA1, TGFBR1, MATN3, ELN, EGFL6, RECK, NDNF, SMAD3, COL9A2

Column: 12967_2025_7365_MOESM2_ESM.xlsx-Mechanical_Microenvironment-Extracellular_matrix_constituent_secretion
Genes (13): CPB2, TNFRSF1B, ENG, RIC1, TNFRSF1A, TMEM38B, IER3IP1, CREB3L1, NOTCH1, BMP2, RGCC, ADTRP, PRICKLE1

Column: 12967_2025_7365_MOESM2_ESM.xlsx-Mechanical_Microenvironment-Extracellular_matrix_assembly
Genes (46): ELN, PRICKLE1, IHH, PPARG, PLOD3, GAS6, TGFBR1, MYH11, LOX, SOX9, SMPD3, MAD2L2, TGFB1, GPM6B, DAG1, CLASP2, COL3A1, COL1A2, FKBP10, QSOX1, PHLDB2, THSD4, TIE1, AGT, HAS2, SMAD3, SMAD4, TGFBR3, MFAP4, FBLN5, NOTCH1, HAS3, ANTXR1, PXDN, CLASP1, EFEMP2, RAMP2, EMILIN1, RGCC, PHLDB1, TNXB, HAPLN2, HAS1, ATP7A, NTN4, COL6A1

Column: 12967_2025_7365_MOESM2_ESM.xlsx-Mechanical_Microenvironment-Cell-cell_adhesion
Genes (953): ASS1, CDH18, KLHL25, GLI3, LILRB4, BCL6, RGCC, SHB, PKD1L1, MEGF10, PSEN1, CLDN9, CAMSAP3, CELSR1, PRDX2, TYK2, PLAUR, TARM1, NODAL, UNC5D, FER, PTPRU, CCN1, MAD1L1, FYN, PTPN6, HLA-DQB1, NTN1, ITGA9, CDH20, AMIGO2, PIK3CB, PCDHA13, RAB10, TNFRSF14, ALOX5, JAK2, WNT5A, CDH17, MTOR, TNFRSF21, NEO1, PCDH20, KLRC4-KLRK1, ROBO2, TMX1, IGSF11, CD86, NPHP4, CDHR1, NOD2, RUNX1, ANXA2, NLGN3, HAVCR2, HLX, SCRIB, TNFSF11, CEACAM6, DSP, SLITRK1, PCDHAC1, DSCAML1, SCARF1, LEF1, ACTG1, RHOA, ITGA2, PCK1, CDON, B2M, PEAR1, PCDHA4, YTHDF2, BMI1, PCDH12, MADCAM1, CXCL13, IL12A, FAT1, PLA2G5, ADD2, PTPRS, HLA-DQA2, SOCS5, SOX2, NKAP, SELP, PCDHB3, HMGB1, CDH24, COMP, TRIM29, PCDHB13, VTCN1, SLC7A11, SCGB1A1, LRFN5, DAB1, VEGFA, TGFB2, CEACAM1, IL12B, BCL2, ADGRL1, CCL5, ASTN2, PRKCD, DSG2, ST3GAL4, FAT3, HHLA2, F2RL3, FCHO1, SOX4, PCDHGC5, ANXA1, UBASH3B, CLDN22, CLEC4M, SDK1, NINJ2, BRD4, PDPK1, KITLG, HLA-DMA, IL1RN, AP3D1, EFNA5, CLECL1, CEACAM19, MAP3K8, CDH6, BMP4, AMIGO3, ITGA10, SWAP70, DPP4, LILRB1, APOA1, LGALS9C, ARVCF, PCDH1, GCNT1, CSTA, MFSD2B, FGFRL1, GATA3, CD83, CDSN, FNDC3A, ITGA1, NCK1, TJP3, CNTN5, LYN, NPNT, ACVR1, PLA2G2F, DOCK8, CD84, CEACAM8, CTNND2, CD1D, GPAM, PLA2G2A, CDH5, XBP1, CDHR2, ADAM8, SELE, PCDHB1, CRNN, SIRPA, FXYD5, AJUBA, TNFSF9, CLDN2, PSG2, ADGRV1, SART1, SIGLEC1, PCDHAC2, RAG1, PCDHGA1, PVR, CLDN18, PCDHGA4, S100A8, CX3CR1, ROBO4, NTNG2, NCAM2, DLG4, AGER, BMP2, DUSP10, PCDHB2, NECTIN1, ERBB2, CR1, TWSG1, PTPN11, CD80, IGF1, KIT, CLIC1, CD274, EPO, JAM2, PCDHGA7, KRT18, IL1B, CELA2A, PCDHB8, CD99, JAG1, MAPK14, CRB2, CBLL1, ADORA2A, RC3H2, ZDHHC21, NPHP1, PCDH17, ZC3H12A, JAK1, CHST4, LRRC4, PRKG1, ADA, MEGF11, AKT1, IFNA2, SMARCD1, TUBB1, CDH2, AMIGO1, CD74, DCHS2, PDLIM1, SMARCA4, CD200R1, HLA-DRB3, NR4A3, BMP7, MYPN, SIRPG, DCHS1, TTYH1, CEBPB, CADM2, IHH, NFASC, HLA-DOA, TRAF6, PDIA2, GCNT2, BTN2A2, DSCAM, CSRP1, GATA1, MMP24, CLDN23, TMIGD1, CNTN6, ITCH, SOCS1, LRRC7, CDC42EP1, EPB41L5, PRKAR1A, PCDH19, ADAM9, IL20RB, VCAM1, TSPAN32, BOC, ITGAL, LGALS9B, PLEKHA7, KLF4, PCDHB16, CTNNA3, CCL19, PKHD1, GFUS, IGFBP2, ADGRL3, PIEZO1, MDGA1, VEZT, NRXN2, PCDHGA5, ZNF703, TGFBR2, PCDHGA11, NCKAP1L, GOLPH3, PLG, HLA-DRB4, GP6, TGFB1, MAPK7, LCK, PCDHGA9, HLA-DRB1, LRRC32, TJP1, ITGBL1, IL36R, NFAT5, CERCAM, PCDH10, IFNL1, PCDHGB6, HLA-DRB5, COL8A2, PCDH18, CDH16, PCDHA12, PLA2G2E, ITGA3, ICAM5, TNFSF4, ABL1, KIF26B, RAP2B, DUSP3, PTPRD, EMB, CLDN14, CDH22, ITGA11, ITGA2B, PCDHGA2, HLA-DMB, MYL12A, FOXA1, MAG, KIRREL3, FUT3, PCDHB15, P2RY12, WNT3A, AIF1, PCDHGB4, YES1, FUT7, ABL2, CLDN15, ARID1B, PIP5K1C, ZDHHC2, VSIG10, UMOD, PCDHA6, MYH9, EPCAM, BMP5, PKP3, PLXNB3, VCL, SOX9, CYP1B1, CCR7, TESPA1, RARA, CEACAM5, ICAM3, TNFSF13B, VNN1, ANXA9, LGALS2, PCDH8, PCDHGC4, JAM3, PLEK, ILDR2, IL4R, FERMT3, TNF, SHC1, CDH11, CD44, PTPRM, JAK3, RIC8A, MYL9, IRAK1, NFKBIZ, ACTL6A, CNTN2, LAMB1, CD46, IL1A, ITGAX, PCDHA10, CBLN1, PKP2, CDH19, SDK2, CDHR3, FLOT2, STXBP1, LRP6, ITGA6, PTPRF, STAT5B, SERPINF2, ACTB, STK10, BLOC1S4, ITPKB, SMARCD2, PCDHA8, NINJ1, CLDN20, SMAD7, IL4, PCDHA1, CRB1, CELSR3, ZBTB16, BAIAP2, DSC1, PBRM1, AMBRA1, LAG3, EFNB2, TMEM47, ILK, TNR, ACTL6B, PRNP, MIA3, CYFIP2, ITGA8, ICAM4, MAGI1, SLC39A8, F11R, DLG5, FGG, CCN3, CLDN17, LILRB2, PAG1, RAG2, NEXMIF, CD55, PLXNB2, PRKCA, IL23A, BAD, PCDHB14, GPC4, CLDN3, C1QTNF1, AKNA, DSC3, STXBP3, CITED2, EFNB1, IFNB1, CTNND1, HLA-DOB, ZP4, TLN1, ITGA4, NOTCH4, TENM1, CLDN7, HLA-A, TFRC, TENM3, CD3E, SPI1, NCK2, MYADM, SPTA1, FBLIM1, CD27, CDH23, CDH8, ITGAE, ASCL2, HBB, SDC4, NPTN, TNIP1, CRTAM, SLITRK2, KLRK1, FGL1, DNAJB6, PTK7, FGL2, MAP2K5, ITGAV, PTK2, WNT1, B4GALNT2, MYOT, CCL21, HLA-E, CSK, ICOSLG, ASTN1, PALLD, GTPBP4, PRKCZ, SHH, LOXL3, HTN1, FOXO3, METTL3, SMARCE1, NRCAM, GNAS, CD6, SCARF2, WNK1, CD93, HSPH1, GPNMB, LRRC4C, RAC2, SMARCB1, EGFR, AFDN, EZR, LAX1, PLA2G2D, CADM3, TMOD3, CASP3, METAP1, PCDHGA6, ARID2, PCDH11X, PIK3CG, CD28, BCL10, XCL1, RELA, IL2RA, ITGB2, SASH3, ZMIZ1, NLGN4X, PIK3CA, NECTIN4, HES1, MBP, RIPOR2, FAT4, NEXN, PTPN2, KIFAP3, CDH1, PRKCQ, MINK1, HAS2, CDH10, CDH3, PKP4, PNP, PCDHA3, NDFIP1, PCDHB9, NECTIN3, SLC7A1, ELANE, LIMS2, KIFC3, PCDHA11, HMCN1, STXBP6, PPP1CA, VSIR, CNTN1, SMARCD3, CD34, CD200, MMRN1, CTLA4, ADAM19, PECAM1, GLMN, IRF1, ITGA5, EXT1, NECTIN2, HLA-DPB1, LIMS1, CNTN4, PRTG, TIPE2, KIRREL1, PTPN23, ITGB6, EPHB3, SYK, PCDHB4, CD81, CXCL12, DLG2, CD47, TRPV4, ZBTB1, FADD, ZAN, HMCN2, MUC21, TENM4, CLDN16, ADAMTS18, PRICKLE1, PCDHB5, CLDN10, MYO10, CD24, PCDHB7, SOX13, SOCS6, CD70, IGDCC4, GP1BA, HLA-DRA, SLAMF1, PCDHGA12, PODXL, CDHR4, ATP2C1, PSG5, EMILIN1, TENM2, CDH15, IL6ST, ALCAM, SKAP1, IL21, L1CAM, TNFRSF13C, ITGA7, IL4I1, MSN, LGALS9, CLDN8, CCDC88B, PCDH9, CADM1, IL23R, CD40LG, SMARCC2, CLSTN1, PPARA, TBX21, POPDC1, IL2, ITGB5, PCDH7, COL19A1, DAPL1, FOXP3, PCDHB12, IGF2, CADM4, CCR2, PCDHGB1, NLGN2, CLSTN2, CDH26, PPP3CA, SFTPD, NRXN3, CBFB, PAWR, PDPN, CTNNB1, FOXF1, JUP, SRPX2, PKP1, PCDHGA8, PCDHA9, PDE5A, DSG3, CLDN6, CLDN1, CARD11, CDH9, ANK3, EFNB3, NTNG1, ITGB3, GRID2, SLITRK3, ROBO3, PHF10, VSIG10L2, CD164, VSIG4, CD9, ROCK1, SPARCL1, PTPN22, RHOH, DUSP22, CLDN4, ICAM2, ZP3, ETS1, MAD2L2, VAV1, NF2, IGSF5, TMIGD2, CD276, FGB, RASGRP1, KAT5, RC3H1, PDGFRA, IL7, FUT9, COL13A1, IGSF9, CDK5R1, WNT4, SEMA4D, CLEC4G, FLRT3, PKD1, THBS4, GATA5, CYRIB, PELI1, HSPB1, FLOT1, CX3CL1, IL1RAP, WNT10B, FIBP, TIGIT, EGR3, VPS33B, RDX, RET, LRFN4, ICAM1, DCC, ROPN1B, TNFSF14, IGSF21, PTPRC, NT5E, IDO1, BRD2, CD177, NOTCH1, TYRO3, PCDHB11, APOA4, NPHS1, HSPD1, FGA, NRXN1, LAMA3, HLA-G, CTNNA2, CD33, HLA-DQA1, PCDHGB2, S100A9, NEGR1, HLA-DQB2, IL12RB1, PCDHGB5, IFNG, ITGB1, IL7R, IL2RG, ARID1A, MALT1, PCDHGA10, LPP, PERP, CDH13, LGALS3, ADIPOQ, DLG3, MARCHF7, IL1RAPL1, PCDHGB3, FAT2, IL6, PCDHGC3, SRC, PDLIM5, CLDN12, CCL28, TNXB, SLC6A4, REG3A, TJP2, IL15, RIPK2, CHST2, MPZ, ADTRP, CD5, CELSR2, BRD7, CTNNA1, PIK3R6, CD58, ATP1B2, ZAP70, IL36B, JAML, PCDH11Y, ITGB7, CBLB, IL18, DTX1, HFE, EBI3, ROBO1, ABCA12, SMARCC1, PTAFR, LEP, PCDHGA3, GLDN, PYCARD, S100A11, DSG4, ENTPD1, RUNX3, CD4, CD2, IL10, SIRPB1, SPINT2, ZFP36L1, CLDN11, TMEM131L, LAPTM5, ITGAD, CDH4, RPS3, PDIA3, WNT7B, TRO, PSG11, LRP5, VMP1, CDH12, ITGAM, LRRC4B, IGDCC3, DNAJA3, LRG1, PCDHA2, PLPP3, MPZL2, NFKBID, CAV1, KIRREL2, CTSG, NRARP, FOXA2, LRFN3, SELPLG, EPHA7, CCL25, CD160, EMILIN2, CORO1A, CDH7, SERPINB8, PAK4, FLNA, CCL2, ITGB4, GLI2, SRF, ARG2, CYLD, PTPRT, TLN2, MDK, COL14A1, ZBTB7B, PODXL2, ARG1, SELL, CD300A, CXADR, FSTL3, CD209, RASAL3, PARVA, CLDN5, CLSTN3, NLGN4Y, DSG1, PPM1F, DHPS, SPN, NLGN1, SELENOK, PCDHB6, DLG1, FUT4, SMARCA2, OLR1, ICOS, DSC2, LGALS1, THY1, SERPINE2, PCDHB10, PCDH15, CLDN19, BAIAP2L1, IZUMO1, ZC3H8, NLRP3, XG, AP3B1, ESAM, LGALS7B, PCDHA7, PCDHGB7, HLA-DPA1, SH2B3, BMP6, ALOX12, ITGB8, CNN3, SOX12, FOXJ1, CDHR5, PPIA, DENND6A, RNASE10, PCDHA5, SLC4A2, CPLANE2, PDCD1LG2

Column: 12967_2025_7365_MOESM2_ESM.xlsx-Mechanical_Microenvironment-Protein_complex_involved_in_cell_adhesion
Genes (57): ITGA3, LAMB2, NID1, ITGBL1, CD80, NLGN1, PLAU, LAMA1, ITGB4, ITGAM, ITGA6, CTLA4, ITGA2, LAMC1, IZUMO1, MMRN2, LGALS2, ITGA9, LGALS1, TNXB, ITGB7, PLP1, TNC, TNR, VTN, ITGA4, ITGAD, ITGB8, ITGAX, ITGAL, TSPAN32, ITGAE, LAMB1, ITGB5, ITGB3, GLIPR1L1, ITGA10, EMILIN1, ITGA1, ITGA2B, ITGB1, ITGA7, MMRN1, JAM3, LYN, TNN, ITGAV, CD28, ITGA11, LAMA2, JAM2, PLAUR, ITGB2, EMILIN2, ITGB6, ITGA5, ITGA8

Column: 12967_2025_7365_MOESM2_ESM.xlsx-Cytoskeleton_Force_Generation-Supplemental_Table_S1_The_specific_gene_list_of_the_mechanical_force-related_gene_set
Genes (465): KIF3A, TUBB, ARL6, KIF26A, ZWILCH, MAP4, MAP7, CCT2, MT3, KIF20B, GABARAP, WDR47, TTLL8, TUBA1A, MID2, DYNLRB2, RACGAP1, HAUS1, MNS1, KLHL21, MX1, RGS14, CEP57L1, MACF1, MAPRE2, MAP9, TCP11L1, CHMP2A, AKNA, DNAI1, NEK7, TUBB2B, DYNLT2, DNM3, SPAG6, MAP10, APC2, KIF6, CUL3, MAP6D1, KIF18B, CCT3, KLHL22, APPBP2, CLIP2, FGF13, KIF22, PAFAH1B1, TPT1, IFT70B, DRC4, MAPT, CAMSAP3, ODF2, FHDC1, CFAP77, EFHC1, INO80, EML6, SAA1, SPRY2, NINL, TIAM1, SPACA9, SHTN1, SAXO6, WHAMM, KIF4B, LRPPRC, TTLL5, RADIL, BOD1, CFAP206, DYNLT3, INVS, DCDC2, KIF23, RAB3D, FSD1, DNAI2, NAV1, TEKT2, SEPTIN9, KIFC3, CCT4, ARFGEF2, BIRC5, MAP1S, CIMIP2B, DVL1, CFAP141, CKAP2, KIF12, CLIP3, DCDC2B, SYBU, CCDC181, NDE1, MTUS2, MID1, PLK1, PARP4, KIF2B, MAP6, KIF17, NME7, KIF26B, HAUS8, SAXO1, SCTR, REEP4, HOOK3, BICD1, KIFAP3, PCNT, DPYSL2, KIF15, DNAH8, RASSF1, TUBB4A, MISP, DYNC1H1, TBCD, PIERCE2, CCT7, ABRAXAS2, BAG2, ZW10, CEP295, MAPRE3, HDAC6, IQGAP1, KATNA1, CRHBP, CKAP5, EML1, DCXR, OPA1, DNAH5, TBCB, ATAT1, FAM161B, TPGS2, DYNC2H1, KNSTRN, TEKTIP1, RCC2, KIF4A, JAKMIP1, DCDC2C, KIF16B, IFT70A, TPPP2, CALM3, HAUS6, EML5, TUBA3E, POLB, KIF24, NCKAP5, CFAP20, TUBG1, SNTB2, MTA1, FAM110A, TOGARAM2, TTLL7, RMDN2, SRPRB, SHROOM1, CDK5, DCTN2, KIFC2, HSPH1, NDEL1, AURKC, CPAP, DNAL4, DNAH2, CAMSAP1, TEKT3, TUBA4A, CIMIP2C, DPP9, SYNJ1, CDK5RAP3, AURKB, FAM110C, CHMP4A, KIF5B, CHMP2B, TPGS1, KIF11, CYP2A6, RAB11A, MX2, MAP3K11, NIN, CHMP1B, ASPM, TRPV4, SKA2, CEP170B, BCL10, CIMAP1D, DYNC1I1, SARM1, SKA1, NDRG1, CALM2, GAS2L1, CALM1, KIF9, SPEF1, NAV3, DNM2, CFAP95, MAP1LC3A, SHROOM2, RMDN3, SERP1, KIF1A, MID1IP1, MTUS1, TTLL9, DYNC1LI2, EMD, MAP1B, KCNAB2, DNAH14, SLAIN1, TUBB4B, NEK6, TUBA1B, DNAH9, KIF2A, TPPP3, DISC1, TOGARAM1, DCX, CHMP4C, TBCE, HOOK2, CFAP45, TUBGCP2, HAUS3, CHMP1A, GRAMD2B, RUSC1, ARL3, RPGRIP1L, MAP2, CFAP144, TUBA3D, KIF5C, BCAS3, GOLGA2, RP1, DNM1L, DNAH3, KIF13A, NICN1, CFAP210, HAUS5, SPAG5, STMN1, CDK1, TTLL4, MAPRE1, HAUS2, CSNK1D, GABARAPL1, CHMP6, CDK2AP2, DNAH17, KIF5A, KIF21A, SVIL, ZNF804A, TTLL1, KIF1C, INCENP, CFAP53, DNAH11, CLMP, DNAL1, HAUS7, NUMA1, DNAH7, CFAP161, KIF20A, GAS2L2, CCT5, NCKAP5L, TTLL11, FKBP4, DNAH12, EML2, TTL, CFAP107, TTLL13, PACRG, TUBB8B, HID1, TBCA, CFAP276, TUBB2A, CENPE, TUBAL3, TEKT1, KIF1B, TUBA8, BEX4, CYLD, DYNC1I2, KLC4, CHMP5, DNAH6, CSTPP1, SNPH, MTCL2, NUDC, GAS2L3, CEP57, CAMSAP2, TUBB1, AURKA, SIRT2, CDK5RAP2, SELENOS, RP1L1, CLASP1, STAU2, KIF3C, TUBB3, KATNAL1, TRIM63, RASSF3, PBXIP1, MTCL1, REEP1, BAIAP2, KIF13B, TTLL3, KIF7, SAXO2, DYNLL2, TMEM214, TUBGCP4, TUBA4B, FBXW11, TUBB6, ARHGEF2, RNF4, KLC1, DCDC1, ARHGAP18, HOOK1, TUBA3C, CHMP3, SPAST, EML4, NUSAP1, CFAP126, DYNLT1, PIERCE1, SHROOM3, TRIM55, RIBC2, CLIP1, CCSAP, TUBGCP3, EML3, KATNB1, TUBD1, SPAG8, ENKD1, DLG1, DYNLRB1, REEP3, MAP1LC3B2, CFAP96, KNTC1, TEKT4, TUBE1, DYNC2LI1, CLTC, CEP162, KLC2, ENKUR, PYCARD, MEFV, TRIM54, MAP2K2, FEZ1, RMDN1, TCP1, CHMP4B, SPAG17, TUBA1C, LZTS2, CEP170, MAP1LC3B, CLASP2, GTSE1, EFHB, ROR2, KIF14, KIF25, PTPN20, KLC3, TBCC, PSRC1, FIGN, TTLL6, CCDC57, KIF27, REEP2, TUBG2, ZNF207, CCT8, KIF21B, LRRC49, CHMP7, CFAP52, KIF19, KIF18A, STIM1, CCDC66, HAUS4, PRC1, TPX2, KIFC1, BBLN, ARHGAP4, RASSF5, MAP1LC3C, CLIP4, DNM1, DST, KIF2C, DNAH10, EFHC2, DNAH1, NEK2, SLAIN2, TUBB8, TUBGCP6, APC, CCT6A, MAP1A, DYNLL1, FAM161A, DCTN1, MATCAP1, TUBGCP5, CASP1, HNRNPU, KATNAL2, DYNC1LI1, TPPP, SKA3, CSPP1, KIF3B, CAPN6

Column: 12967_2025_7365_MOESM2_ESM.xlsx-Cytoskeleton_Force_Generation-Unnamed_1
Genes (509): FSCN2, GBP1, MYH8, TNNI1, RFLNB, RAC2, ESPN, PXN, ZYX, MPRIP, SH3PXD2B, MYL9, PAWR, RAB22A, CORO1C, ROR1, TRMT10A, MYO1C, ACTR10, TNS3, RND1, MYO5C, LMOD2, SWAP70, LCP1, MST1R, DOCK5, IFIT5, RDX, CDH1, KLHL20, ARHGAP6, TNNC2, CORIN, LDB3, CAPZB, NEURL1B, LMOD3, KNCN, IQGAP2, DCTN4, MYO1G, KLHL27, MYL6B, ACTN4, BIN2, FSCN1, MYH4, ACTBL2, ABLIM2, AFAP1, WASF1, CNN2, FBLIM1, DAPK1, ADD2, ARHGAP21, FYB1, RINL, PEAK3, AFAP1L1, SH2B2, GYS2, CLIC4, SHROOM1, DCTN5, INF2, SPTA1, MYH15, PARVG, SRC, TRPV4, POTEI, MAEA, FLOT1, MYL6, DST, SIPA1L1, LIMCH1, MYO16, DIXDC1, FCHSD1, MYH7B, ANXA1, RCSD1, KLHL17, ADD1, TEK, PEAK1, TNNI2, CARMIL1, ARC, CGNL1, BAIAP2, MYLK, MACF1, ABRA, TAF5, STK17B, MPP4, MYH7, SIPA1L3, SYNPO2, RAI14, SHROOM4, EEF1A1, STOML2, PALLD, SYNPO2L, ACTL9, SNAP25, CD274, WASF2, CENPQ, PDLIM5, CTNNA2, SVIL, GAS2, AXL, EZR, PLS1, CAPZA1, CTTNBP2NL, RHOQ, MYO5B, FAM107A, SAMD14, BPIFB4, NOS1AP, VILL, ABLIM1, DDR2, SPECC1L, MYOZ3, PDCD6IP, TAGLN2, LASP1, SMTNL1, GJB6, CASK, DCTN6, ARPC5L, MYO1B, FOXA3, COBL, MYO7A, PRKCZ, BIN3, BCAR1, SPPL2B, MYOT, GAS2L3, DENND2A, ACTC1, MISP, PSTPIP2, PDXP, SHROOM2, MYO5A, ACTN3, TRIOBP, WIPF1, MTPN, TWF2, VCL, FER, VASP, CAP1, SEPTIN7, CALD1, CGN, IQGAP1, SEPTIN9, PTK2, MYO3A, HNRNPK, CLIC5, TPM4, GAS2L1, APC2, ALDOA, RAC3, FKBP15, HNRNPC, MYO7B, XIRP2, WAS, DNM2, STK38L, SHLD2, MYL11, MYL5, KRT19, ARSJ, CALB1, MED28, NF2, PPP1R12C, ASB2, DYNLL2, MYO1D, NDC1, FLNA, ARHGAP33, ARPC4, YES1, CORO1B, EPB41L2, ZNF74, MYO9B, CORO1A, ACTR1A, TTC17, RHOU, CTNNA1, PARVA, SPTBN2, MYH6, SEPTIN11, ARHGAP32, MYO9A, CLDN5, CARMIL2, TLN2, FMN1, MICAL1, TNNT1, NTN1, FHL3, SEPTIN2, VPS18, XIRP1, DSTN, SPEF1, C10orf90, BAG3, SH3GL1, SYNPO, MYL4, ARPC3, TMOD4, MARK2, MSRB1, FLII, DIAPH1, POTEE, TNNT2, CIB2, ARHGAP35, KLHL2, TNNI3, TLNRD1, PPP1R12A, TSPAN5, MYO19, SRCIN1, HAP1, USH1G, PGM5, PDLIM4, CRK, ACTL7B, LLGL2, ADAM17, MYOZ2, SPRY2, TAOK2, KEAP1, HAX1, TMOD1, ACTB, FLT1, LANCL2, LIMD2, MYADM, DAAM1, BAIAP2L1, MYOZ1, LAD1, MSRA, WASL, MYO1H, ATP12A, DPYSL3, PDLIM2, TPM1, CDC42EP3, SEPTIN12, PDLIM3, VCAM1, H1-0, SCNN1D, MICAL2, CTTN, CRYAB, ARPC1A, LPP, SORBS2, FGR, MYL2, DGKH, ACTN2, MYO18B, MICALL2, GAS7, LMOD1, MYZAP, POTEF, MYO1E, DMTN, MYH3, MYH10, PDLIM1, PARVB, ADCY8, ASAP1, ACTG1, FHDC1, AMPH, LPXN, KAT2B, GAS2L2, RTKN, SPTB, DUSP22, EPHA3, MYO1F, DNAJA3, ARPC5, CAPG, LLGL1, CDC42EP4, CNN3, FHOD1, FLNB, KPTN, SORBS1, PRKCB, AUTS2, PPP1R12B, AHNAK, SLC2A1, SCIN, GDPD2, ANG, DIAPH2, LIMA1, AMOT, DIAPH3, CDH2, ACTN1, MYL12A, ARPC2, NHERF1, LSP1, DHX9, CTTNBP2, MYRIP, FSCN3, COTL1, KNTC1, MYH11, DBNL, BIN1, ACTA1, OPHN1, TRIP6, TNNC1, EFR3B, FLOT2, MYH2, SNCA, FMN2, KANSL2, ARPC1B, MYO3B, SNX9, CNN1, DCTN3, PLEKHH2, MYL7, MYH9, APBB3, FERMT3, DRC9, ZNF664-RFLNA, RIGI, CNR1, GABARAP, CATIP, PTPN12, SMTN, FILIP1, AKAP13, RFLNA, KALRN, CDC42BPA, FYN, NEBL, PPP1R9B, RGS22, KIF9, MYO18A, NEB, PKNOX2, MYO1A, HCK, ACKR2, CDC42BPB, MYL1, WDR1, NCKAP1, ACTL8, MYL3, POF1B, RAC1, MYL12B, CCDC102A, ITPKA, MARCKS, PSTPIP1, MTSS1, MTSS2, PVALEF, PJVK, MLPH, INTS6, TMOD2, MYH13, BMF, MYH16, SPTBN4, CFL2, PDLIM7, FERMT2, RAPGEF3, NPFFR2, PRICKLE4, PKD2L1, ACTR3, CAPZA3, MYO15A, MYO10, CROCC, GFRAL, TPM2, ANLN, MYH14, TAX1BP3, CAPZA2, MYH1, ARHGEF5, SPTBN5, NCOA5, TNNT3, TMOD3, TSC1, ABL2, DCTN2, PAK1, SH3PXD2A, ILK, SHROOM3, PPP1R9A, SPECC1, DBN1, EVL, ACTR1B, ACACA, AIF1, DLC1, WHRN, TAGLN3, TMEM63B, CFL1, VIL1, MYLK3, ACTR2, GSN, NEXN, BARX2, HSPB7, TWF1, POTEJ, TOPBP1, MYO6, CORO2B, ACTA2, AVIL, NPM3, ABL1, ANKRD23, AIF1L, TFPT, KLHL14, SMTNL2, SPTBN1, RARA, SPTAN1, CD2AP, TPM3, ABLIM3, RAB5A, CAPN2, JAM3, TJP1, PLS3, ONECUT2, ADAM8

Column: 12967_2025_7365_MOESM2_ESM.xlsx-Cytoskeleton_Force_Generation-Unnamed_2
Genes (166): PSTPIP1, ESAM, LMOD2, BAIAP2L2, ARHGAP18, HCLS1, ADD3, SPTBN1, PLEKHG2, MEGF9, SPTBN5, PSTPIP2, PIK3R2, ELN, ARPC4, ARFGEF1, FLII, TMOD1, WASHC5, EPS8, ARPC3, DAAM2, BAG4, SLIT2, SSH2, CCL26, DMTN, TMSB4Y, CDC42EP5, TMSB4X, GBA2, VIL1, CCL11, ABL1, DIAPH2, SVIL, LMOD3, PFN3, FHDC1, RDX, CYRIA, KANK4, CSF3, WASF1, DLG1, INF2, RAC1, SPIRE2, ARF6, WASL, SNX9, SPTBN4, TMOD2, CRACD, CORO7, WAS, BIN1, DIAPH3, CAPZA2, FCHSD1, TWF2, RICTOR, MTOR, KANK2, SPTA1, COBL, GAS7, FCHSD2, CORO1A, CYRIB, NPHS1, PFN2, RASA1, ARPC5L, CDC42EP2, NCK1, MICALL2, TMOD3, CAPG, WASF3, PFN4, MYADM, VILL, FHOD3, CAPZA3, ARHGAP6, TMSB15A, DIAPH1, ALOX15, GSN, FER, CARMIL1, VASP, ADD2, ADD1, ARPC2, PFN1, TMSB10, SSH1, WASHC2C, NCK2, FMN1, SPTAN1, SCIN, AVIL, CAPZB, SPIRE1, PRKCD, GRB2, AIF1, CDC42EP3, CTTN, CCL24, TMSB15C, COTL1, SPTBN2, CAPZA1, PREX1, ABITRAM, TTC17, ARHGAP40, CYFIP1, JAK2, MLST8, ARPC5, PYCARD, CYFIP2, ARHGAP28, EVL, CARMIL2, SSH3, LATS1, PTK2B, CCL21, ANG, LMOD1, HAX1, TENM1, PAK3, MSRB1, BAIAP2L1, FAM107A, TMSB15B, NCKAP1, HIP1R, WASHC3, NCKAP1L, MSRB2, C15orf62, CDC42EP4, KANK1, BAIAP2, CATIP, KANK3, TWF1, SPTB, BBS4, KIRREL1, CCR7, CDC42EP1, MKKS, PRKCE, TRIOBP, HCK, MTPN, TMOD4

Column: 12967_2025_7365_MOESM2_ESM.xlsx-Cytoskeleton_Force_Generation-Unnamed_3
Genes (134): MYO1D, MYO5A, CTNNA3, SCN9A, KCNJ8, FGF12, PARVA, TPM1, ADCY10, ATP1A1, SCN1B, MYO7A, CACNA1D, DSC2, SCN1A, CACNA1G, SCN2B, MYO1G, SRI, MYH6, BIN1, ABCC9, FLNA, MYL11, MYO9B, MYO5B, DSP, PDE4D, MYO1B, PIK3CA, GJA5, GSN, TRPM4, EPDR1, KCNQ1, GJA1, ACTA2, ACTN4, FRMD6, SGCD, CAMK2D, SNTA1, ROCK1, SCN11A, KCND3, MYO7B, DSG2, MYH7, ADORA1, ZEB2, NOS1AP, KCNE2, RYR2, KCNA5, MYH9, ATP2A1, MYH8, KCNN2, KCNH2, SUN2, PLN, GATA4, GJC1, EMP2, HCN4, CCDC88C, GPD1L, NEDD4L, KCNJ2, MYL1, SCN7A, MYO19, STC1, KCNE1, DLG1, MYH2, KCNE4, SCN5A, MYO1C, MYH10, PDE4B, KCNE5, PKP2, MYO1A, ATP1A2, MYLK2, MYO6, SHTN1, MYH3, MYL6, SCN3A, SLC9A1, WIPF1, LIMCH1, WASF2, PDPN, VIL1, MYBPC3, ATP2A2, MYL6B, SCN4B, FGF13, SCN10A, TNNT2, MYO5C, RNF207, KCNJ5, SCN8A, MYH14, WAS, FNBP1L, KCNE3, MYH4, EPB41L5, CACNA2D1, CACNA1C, MYO1H, WASL, TNNC1, SCN2A, SYNE2, SCN3B, NUP155, AKAP9, KCNJ3, CACNB2, QKI, CAV3, ACTC1, SCN4A, JUP, ANK2, RANGRF, CAV1
